Paper: PMC10626500
Gene lists read by software from the paper's tables and supplementary files (Rummagene). Names were converted to human gene symbols, whatever the organism studied; row order is not kept.

Column: Table_1.docx-0-Cohort
Caption: 7.4 ( Figures 3C, D ). Tumor biomarker NSE decreases to normal levels ( **Supplementary Material 3**)  The trend of changes in NSE(ng/ml) in serum (normal levels, <16.3 ng/ml)  Click here for additional data file
Genes (14): KMT2C, ARID1A, PTPRD, TERT, RB1, BCOR, SRC, TP53, FGFR2, IGLL5, APC, NUP93, ARID2, NF1
